Paper: PMC11695107
Source: Rummagene, which extracts columns of genes from supplementary tables. Genes are given as human symbols even where the study used another organism, and not in the table's order.

Column: JJNS-22-e12642-s001.pdf-0-Unnamed_0; JJNS-22-e12642-s001.pdf-1-I_G
Genes (6): BAG6 PRB3 CLIC1 C6orf47 MSH5 GPANK1
